Paper: PMC4145688
Gene lists read by software from the paper's tables and supplementary files (Rummagene). Names were converted to human gene symbols, whatever the organism studied; row order is not kept.

Column: mbo004141925st2.pdf-23-Gene_name
Caption: significant differential expression with a corrected P value cutoff of <0.05 (Table 1; see **Table S2**)  All genes with significant differential expression in the CWI kinase deletion strains compared to wild-type KN99 strain  Table S2, PDF file, 0.3 MB
Genes (5): ALG14 CACNB4 CASP8 CLP1 NUTF2

Column: mbo004141925st2.pdf-25-Gene_name
Genes (6): YRDC GDF2 CHL1 CASP8 HAS1 PSMC4

Column: mbo004141925st2.pdf-27-Gene_name
Genes (7): GLO1 USO1 VPS41 RNF20 ARF1 PCK1 XPR1

Column: mbo004141925st2.pdf-39-Gene_name
Genes (6): SPOP PLB1 SACM1L ANO1 BDH1 HGH1
